Paper: PMC9900094
Gene lists read by software from the paper's tables and supplementary files (Rummagene). Names were converted to human gene symbols, whatever the organism studied; row order is not kept.

Column: FEB4-13-307-s004.docx-2-Gene
Caption: In addition, brain tissue samples of 26 patients (Table **S6**)  Table S1. The comparison of clinicopathological characteristics between the high‐risk and low‐risk groups in the TCGA cohort. Table S2. The comparison of clinicopathological characteristics between the high‐risk and low‐risk groups in the CGGA cohort. Table S3. The expression of tissues used for qRT‐PCR. Table S4. The primers sequence used in this study. Table S5. Correlation between risk score and expression of immune checkpoints. Table S6. The clinical features of 26 GBM patients. Table S7. 119 differentially expressed genes between the low and medium infiltration group. Table S8. 76 differentially expressed between the medium and high infiltration groups. Table S9. 36 matisomes in Lasso analysis. Table S10. The comparison of clinicopathological characteristics between the high‐risk and low‐risk groups in the GEO database  Click here for additional data file
Genes (8): S100A4, MMP9, SRPX2, SLIT1, SMOC1, TIMP1, LIF, LOX

Column: FEB4-13-307-s004.docx-3-Name
Genes (9): GAPDH, MMP9, TIMP1, SLIT1, LIF, SMOC1, LOX, SRPX2, S100A4

Column: FEB4-13-307-s004.docx-4-symbol
Genes (32): PDCD1LG2, CD28, SIRPA, TNFRSF21, TNFRSF1A, TNFRSF25, PVR, NECTIN1, LAIR2, TNFSF11, LILRA5, TNFRSF11A, ICOSLG, CD226, VSIG8, CD96, PDCD1, CD276, LTB, TNFRSF11B, LILRB3, SIRPG, BTLA, LAIR1, TNFSF13B, TNFRSF10B, ICOS, BTN1A1, CD40, NCR3LG1, TNFRSF14, TNFSF18

Column: FEB4-13-307-s004.docx-4-symbol_1
Genes (32): TNFSF10, FASLG, RELT, TNFSF9, TNF, CD70, CD244, LY9, TNFRSF9, TNFSF15, CD86, LILRA6, TNFRSF12A, TNFRSF1B, NECTIN2, CD80, LILRB5, ANGPTL7, NGFR, TNFRSF10C, TNFRSF10A, CD27, TNFRSF17, LAG3, EDA2R, CD48, LILRB4, TNFSF14, TNFSF13, TNFRSF8, VTCN1, LILRB2

Column: FEB4-13-307-s004.docx-4-symbol_2
Genes (32): SIRPB1, NCR3, CD84, PVRIG, BTN3A1, TMIGD2, TNFRSF4, EDAR, SLAMF1, TNFRSF13B, SLAMF7, SLAMF6, LTBR, NECTIN3, TNFRSF19, EDA, LTA, LGALS9, HHLA2, FAS, CD160, CD47, TNFRSF10D, LILRA2, BTN3A3, TNFSF12, CD274, CTLA4, TNFRSF13C, TNFSF8, TIGIT, LILRB1

Column: FEB4-13-307-s004.docx-6-Low_and_medium_infiltration_group
Genes (96): IGF2, SERPINF1, COL1A2, S100A8, CLEC2B, POSTN, FGFBP2, MMP14, EFEMP2, TGFBI, ANXA1, FRZB, LGALS3, S100A11, SDC1, FBLN7, S100A4, EMILIN2, IBSP, MMP7, VEGFA, CCL2, COL5A1, PLAU, CSTA, HSPG2, SERPINA1, SEMA3F, S100A3, LOXL1, CLEC5A, SFRP5, LIF, AEBP1, S100A9, IL6, LOX, LGALS1, FSTL1, IGFBP3, CLEC18B, PCOLCE, SERPINE1, PLAT, CCL5, TNFAIP6, SERPINH1, MFAP2, S100A10, ANXA2, CLCF1, CTHRC1, SFRP4, MMP9, MXRA5, COL8A1, SPON2, COL5A2, COL1A1, LOXL2, IGFBP2, COL3A1, HTRA3, PI3, LUM, CXCL10, COL6A2, NPNT, FMOD, ADAM12, SERPINA3, SLPI, TGFB2, SERPINA5, LAMB1, SRPX2, FN1, FBLN5, COL4A2, COL14A1, ADAM33, SERPING1, CCN4, ANGPT2, COL4A1, CXCL11, MGP, TIMP1, S100A6, ST14, GDF15, F13A1, EMILIN3, THBS1, SPP1, ESM1

Column: FEB4-13-307-s004.docx-6-Low_and_medium_infiltration_group_5
Genes (22): PLXNB3, MEGF11, HAPLN1, SLIT1, NTNG2, HPSE2, THSD4, TNR, CBLN2, ADAM22, WNT7B, BMP2, PAPLN, SEMA3D, ADAMTS13, SMOC1, AMH, MST1, COL11A2, SFRP2, FGF17, COL7A1

Column: FEB4-13-307-s004.docx-7-Medium_and_high_infiltration_groups
Genes (46): F13A1, IL6, COL6A2, PCOLCE, IGFBP6, S100A4, MMP19, COL15A1, PI3, IL1RN, LUM, OGN, CCL5, ASPN, CXCL10, LTBP2, CXCL1, COL3A1, CXCL13, CSTA, CTHRC1, CST7, TIMP1, COL1A2, S100A8, MMP13, MMP9, LOX, S100A9, SERPINE1, COL5A1, THBS1, TGFBI, CXCL5, ADAMDEC1, COL6A3, COL1A1, SRPX2, POSTN, IBSP, CCL18, LIF, CXCL14, CXCL9, CTSC, FGFBP2

Column: FEB4-13-307-s004.docx-7-Medium_and_high_infiltration_groups_5
Genes (30): LGI3, WNT7B, CBLN1, SEMA6C, FGFBP3, HAPLN2, MEGF11, SLIT1, COL28A1, ADAM11, C1QL2, MMP24, SMOC1, C1QL4, CLEC2L, C1QL3, RELN, CRHBP, GPC2, SFRP5, SPOCK3, COL20A1, AMH, NTN4, NTNG2, VWA5B2, NELL1, WIF1, TNR, COL11A2

Column: FEB4-13-307-s004.docx-8-Gene_Up_n_28
Genes (28): POSTN, S100A8, IL6, F13A1, COL6A2, LOX, PI3, COL1A1, LIF, COL5A1, COL3A1, SRPX2, LUM, FGFBP2, THBS1, SERPINE1, TGFBI, MMP9, TIMP1, S100A9, CXCL10, CTHRC1, CCL5, PCOLCE, CSTA, S100A4, IBSP, COL1A2

Column: FEB4-13-307-s004.docx-8-Gene_Down_n_8
Genes (8): WNT7B, TNR, AMH, SLIT1, COL11A2, NTNG2, MEGF11, SMOC1
